Paper: PMC2687790
Source: Rummagene, which extracts columns of genes from supplementary tables. Genes are given as human symbols even where the study used another organism, and not in the table's order.

Column: gb-2009-10-1-r2.nxml--RP_protein
Caption: calculation for the intergenic DNA surrounding the pseudogenes. The results are indicated in Table **3**  Comparison of number of nucleotide substitutions per site between pseudogenes and intergenic sequences in syntenic regions of human and mouseRPL21RPL29RPL35ARPL7ARPS27
Genes (5): RPL21, RPL29, RPL35A, RPL7A, RPS27
